Gene lists read by software from the paper's tables and supplementary files (Rummagene). Names were converted to human gene symbols, whatever the organism studied; row order is not kept.

Genes (7): DIABLO, INIP, NSD3, SATB1, SLC4A2, SYCP1, ZNF740
Column: 41467_2024_49784_MOESM2_ESM.pdf-11-Protein

Genes (19): ANXA1, BUB1, CCDC59, CDC20, COG8, ETNK1, FAM111A, HAUS6, LGALS8, NCK2, NECAP1, PHKG2, PLCG1, PPWD1, RNF126, SLC35E1, SSNA1, UBE2F, UBL5
Column: 41467_2024_49784_MOESM2_ESM.pdf-12-BLOC1S4

Paper: PMC11219871
